Gene lists read by software from the paper's tables and supplementary files (Rummagene). Names were converted to human gene symbols, whatever the organism studied; row order is not kept.

Genes (89): COL1A1 ICAM1 ITGB2 ITGA3 MMP2 COL15A1 TIMP2 MMP13 MMP3 ITGB1 CTNNB1 SELL LAMA1 COL7A1 THBS3 VCAM1 ADAMTS1 CTNND1 ITGA5 SPARC MMP8 MMP12 CNTN1 COL11A1 ITGB4 COL4A2 TIMP1 VTN ANOS1 ITGA8 THBS2 CTNND2 ITGA1 SPG7 CTNNA1 VCAN GAPDH ITGB3 ITGAM CD44 SELP TGFBI RPLP0 B2M ITGA7 ECM1 ADAMTS8 COL14A1 LAMC1 HAS1 FN1 MMP1 MMP10 PECAM1 SPP1 TIMP3 CDH1 ITGA2 COL5A1 MMP11 COL16A1 MMP14 THBS1 ITGA6 LAMA3 COL12A1 COL8A1 NCAM1 LAMA2 MMP15 LAMB3 ACTB ITGA4 ITGAL MMP7 COL6A2 LAMB1 COL6A1 MMP16 HPRT1 ADAMTS13 CCN2 ITGB5 SGCE SELE MMP9 ITGAV TNC CLEC3B
Column: 41598_2018_19384_MOESM2_ESM.xlsx-Gene_Table-Unnamed_3; 41598_2018_19384_MOESM2_ESM.xlsx-Average_Ct-Unnamed_1; 41598_2018_19384_MOESM2_ESM.xlsx-Average_Delta_Ct-Unnamed_1; 41598_2018_19384_MOESM2_ESM.xlsx-2_-Avg_Delta_Ct-Unnamed_1; 41598_2018_19384_MOESM2_ESM.xlsx-Blatt1-Unnamed_1
Caption: Supplementary Dataset

Paper: PMC5773514
